Paper: PMC4150690
Source: Rummagene, which extracts columns of genes from supplementary tables. Genes are given as human symbols even where the study used another organism, and not in the table's order.

Column: NIHMS550216-supplement-2.csv--NT_accn
Genes (1351): AAAS AATF ABCA6 ABCD2 ABCF1 ABHD12 ABHD16B ABHD2 ABLIM3 ACACA ACADVL ACSS2 ACTB ACTMAP ACTN4 ACTR1A ACTR1B ACY1 ACYP2 ADAR ADD1 AFAP1 AFDN AGBL5 AGRP AGXT2 AHCY AHCYL2 AIG1 AK1 AK4 AKAP1 AKAP8L AKR1A1 ALAS1 ALDH3A1 ALDH3A2 ALDOA ALDOC ALG12 AMFR AMOTL1 ANAPC11 ANKFY1 ANKRD52 ANXA8 ANXA8L1 AP1M2 AP2B1 APBB2 APC APEH APMAP APOL1 APOO APP AQP10 ARAF ARCN1 ARF1 ARF3 ARFGAP1 ARFIP2 ARHGAP1 ARHGDIA ARHGDIB ARHGEF11 ARK2N ARL17A ARL2 ARMC12 ARMH3 ARPC1A ARPC2 ARPC4 ARPP19 ASB12 ASB7 ASCC1 ASPN ASS1 ATG10 ATG101 ATG13 ATG16L1 ATIC ATN1 ATOX1 ATP10D ATP1A1 ATP1A3 ATP2A3 ATP2B4 ATP5MC2 ATP6AP1 ATP6V0A1 ATP6V0A2 ATP6V0B ATP6V0D1 ATP6V0E1 ATP6V0E2 ATP9A ATPAF2 ATPSCKMT ATRN ATXN7L3 B3GNT6 B4GALT3 BABAM1 BACE1 BACE2 BAG6 BBS9 BCAP31 BCAS4 BCL11B BCL2L1 BCL6 BFAR BFSP1 BICRA BLCAP BLOC1S1 BLTP2 BLVRA BNC1 BOLA3 BPIFB4 BPNT1 BRMS1 BRSK2 BSG BTBD6 BTG2 BTN3A2 BTRC BUB3 BUD31 C10orf90 C11orf71 C12orf57 C18orf21 C1QL4 C1orf198 C22orf23 C3orf38 C6orf62 C8orf76 CACFD1 CAD CALCOCO1 CALHM1 CALHM4 CALM3 CALR CAPG CAPN1 CAPNS2 CAPRIN1 CAPZB CARD9 CARM1 CARS2 CASP14 CATSPERB CBR4 CCAR2 CCDC167 CCDC196 CCDC3 CCDC6 CCDC88B CCNO CCNQ CCNT1 CCNYL1 CCT7 CD151 CD164 CD180 CD2BP2 CD68 CD81 CDC23 CDC37L1 CDC42SE1 CDCP1 CDH3 CDH5 CDIPT CDK16 CDK19 CDK5 CDKN1A CDX2 CDYL CEP290 CEP85 CERS2 CFAP144 CFAP74 CGB1 CGB2 CHD4 CHD8 CHID1 CHTOP CIAO1 CIB1 CIRBP CLASP1 CLEC12B CLGN CLIC1 CLK3 CLN3 CLNK CLPTM1 CLPTM1L CLSTN1 CLTB CMTM4 CNBD1 CNBP CNDP2 CNEP1R1 CNN2 CNOT12 CNOT8 CNTLN CNTN6 COASY COG7 COLGALT1 COMMD7 COMT COPA COPG1 COPS6 COPS7A COPZ1 COQ6 CORO1B COX15 COX4I1 COX6B1 CPNE3 CPS1 CPSF4 CREB1 CRIP2 CS CSNK1D CSNK2A3 CSRNP3 CST3 CTDNEP1 CTNNA1 CTNNBL1 CTPS2 CTSA CTSD CTSO CTTN CUEDC2 CYB561 CYB5B CYC1 CYFIP1 CYP3A43 CYP4F11 CYTH2 CYTH3 DAD1 DAG1 DALRD3 DAP3 DBNL DBR1 DCAF12 DCAF12L2 DCAF7 DCTN1 DCTN2 DCTN3 DCTN5 DDB1 DDOST DDR1 DDRGK1 DDX17 DDX24 DDX3X DDX41 DDX42 DDX43 DDX54 DDX56 DEGS1 DENND2B DENND5A DEPDC1B DFFA DGAT1 DHCR24 DHCR7 DHRS1 DHRS4 DHRS4L2 DHX30 DHX33 DHX38 DIAPH1 DLG3 DLG5 DLST DLX6 DMAC1 DMAC2 DMPK DMRTB1 DNAH8 DNAJA3 DNAJB1 DNAJB12 DNAJB2 DNAJB6 DNAJC11 DNAJC14 DNAJC25 DNHD1 DNM2 DNMT1 DOCK5 DOT1L DPAGT1 DPCD DSG1 DTNB DUSP22 DYNC1H1 DYNC1LI2 DYNLL1 DYNLT2B DYRK4 EBP ECE2 ECH1 ECHS1 EDC3 EDF1 EEF1A1 EEF1B2 EEF1G EEF2 EEFSEC EFNB1 EFTUD2 EHD2 EHF EI24 EIF2B1 EIF3B EIF3C EIF3G EIF3K EIF3L EIF4A1 EIF4EBP2 EIF4H EIF6 ELOF1 ELOVL1 ELP3 EMC3 EML2 EMP2 EN1 ENO1 ENOSF1 ENTPD4 ENTPD5 EP400 EPHA6 EPS15 ERBB3 ERG28 ERGIC1 ERGIC3 ESRP1 ESYT1 ETFDH EXD2 EXOC2 EXOC3 EXOC7 EXT1 EXT2 EYA3 EZR FAAH2 FAM114A1 FAM174A FAM174C FAM199X FAM234B FAM24A FAM50A FAM76A FANCD2OS FARS2 FARSA FASN FBH1 FBLN1 FBXL20 FBXO42 FBXO7 FCER1A FDPS FERMT1 FGA FIBP FIS1 FKBP1A FKBP4 FLII FLNB FLT3LG FN3KRP FNDC3B FNTB FOXD4L3 FOXD4L6 FOXJ2 FOXL2 FOXN3 FTO FUS FYCO1 G3BP1 G6PC3 G6PD GAB1 GABARAP GALNT11 GALNT6 GALNT9 GANAB GAPDH GATAD2A GATAD2B GATM GBF1 GCKR GCM1 GDF10 GDI1 GFOD1 GGA2 GID8 GJB2 GJB5 GLB1 GLTP GM2A GMPPA GMPR2 GNAI2 GNAS GNB1 GNG12 GNGT2 GNPTG GNRH1 GOLGA3 GORASP2 GOSR2 GOT2 GPBP1L1 GPHA2 GPI GPX4 GRB2 GRHL3 GRHPR GRN GSK3A GSR GSTA1 GSTA4 GSTM4 GSTP1 GTF2A1 GTF2F1 GTF3C1 GTF3C4 GUK1 H2AC20 H2AC6 H2BC3 H2BC5 H3-5 HADHA HAPSTR1 HCFC1 HDAC1 HDLBP HERC3 HEXA HEXIM2 HIGD2A HIP1 HK1 HLA-C HLA-DRB3 HLA-DRB4 HLA-E HMCES HMG20A HMGB3 HMGCR HNRNPAB HNRNPUL1 HOATZ HOXC6 HOXD9 HSD17B10 HSD17B7 HSDL1 HSP90AB1 HSPA1B HTR3D HUWE1 HYOU1 ID1 ID2 IDH3B IER2 IFIT2 IFNK IFT46 IGBP1 IGF1R IHO1 IKZF5 IL18R1 IL20RB IL4I1 ILF2 ILK IMPA2 IMPDH2 INCENP ING3 INKA2 INO80D INPP1 INPPL1 INTS12 INTS15 INTS3 INTS4 IQGAP1 IRF6 ISG20L2 ITGA3 ITGA8 ITGB4 ITPA JAG1 JAGN1 JAK1 JOSD2 JPT1 JTB JUP KAT5 KAT6A KCMF1 KCNA1 KCNB1 KCNT2 KCTD1 KDELR1 KDM2A KDM3A KDM3B KDM4A KDM5B KDM5C KIAA1671 KIF22 KIRREL1 KLHL11 KLHL20 KPNA2 KRT1 KRT10 KRT12 KRT15 KRT17 KRT18 KRT2 KRT35 KRT38 KRT7 KRT8 KRTCAP2 LAMC2 LAMP1 LAMTOR4 LANCL1 LANCL2 LAP3 LARP1 LARP4B LARS1 LAS1L LASP1 LCORL LDLR LEMD2 LGMN LIMK2 LIPA LITAF LMAN2 LMNA LMTK2 LONP2 LPCAT2 LPCAT3 LRP10 LRPAP1 LRRC32 LRRC59 LRRC8A LRRCC1 LSM12 LSM7 LTAP1 LYPD3 MAFB MAGED1 MAGOHB MAK16 MANBAL MAP7 MAP7D1 MAPK8IP3 MARK2 MARVELD3 MAST4 MAT2A MAX MAZ MBTPS1 MCC MCTP2 MCU MDH2 MED13 MEIG1 MEOX2 MET METTL13 MFN2 MGAT1 MIDEAS MIEN1 MKRN2 MMAA MOB3A MOSPD2 MPDU1 MPLKIP MPV17 MPZL1 MPZL2 MRM3 MRPL27 MRPL43 MRPL49 MRPL54 MRPS18A MRPS2 MRPS26 MRPS27 MRPS33 MRPS34 MRTO4 MS4A7 MSANTD3 MTA2 MTCH1 MTF1 MTF2 MTFR1L MTMR14 MTOR MTPAP MYB MYD88 MYDGF MYH9 MYLIP MYO10 MYO1C MYOF MYRIP MYSM1 NAGK NAGLU NARS1 NAV1 NBEA NCDN NCK2 NCOA4 NCOA6 NCOR1 NCSTN NDRG3 NDST2 NDUFA10 NDUFA5 NDUFB11 NDUFS2 NDUFS3 NDUFV1 NECTIN1 NEK9 NELFCD NEU1 NFE2L1 NFIA NFIX NFX1 NFYB NHERF1 NHP2 NIP7 NME7 NOAZFP NOB1 NOMO3 NOP2 NOP53 NOSIP NOTCH1 NPC1 NPLOC4 NPRL2 NPTN NRBP1 NRG3 NSDHL NSFL1C NSRP1 NUDCD3 NUMBL NUP188 NUP43 NUP88 NUP93 NUP98 OAZ1 OBSL1 ODF2 OGDH OGFOD1 OR10X1 OR14A16 OR2K2 OR4N4 OR7C1 ORMDL3 OSBP2 OSBPL10 OSBPL2 OSBPL9 OSGEP OTUB1 P4HB PABPC1 PABPC4 PACS1 PAFAH1B2 PAFAH2 PAIP2B PAK1 PAM16 PAPSS1 PARVA PBX2 PCCB PCYT1A PDAP1 PDCD11 PDIA4 PDLIM1 PDXDC1 PDXK PDZD2 PEDS1 PEF1 PEPD PERP PGAM1 PGAM4 PGD PGM1 PGM2 PGPEP1L PGR PHACTR4 PHAF1 PHB1 PHF12 PHF23 PHLPP1 PI3 PICK1 PIGS PIGT PIK3C2B PIP4K2B PIP4K2C PIP5K1A PITPNA PITRM1 PITX3 PKIB PKM PLA2G4A PLAAT1 PLAAT2 PLAAT4 PLD6 PLEKHB2 PLEKHG3 PLOD1 PLPP7 PLXNA1 PMM2 PMPCA PNMA8A PNP PNPO POFUT4 POGK POLDIP2 POLL POLR1A POLR1E POLR2A POLR2F POLR2G POLR2I POU1F1 POU5F2 PPAT PPIB PPIC PPIF PPME1 PPP1CA PPP1R11 PPP1R15A PPP1R3C PPP2R1A PPP4C PQBP1 PRCC PRDX2 PRDX5 PRH1 PRIM1 PRKAR1A PRKAR1B PRKCH PRKCZ PRKD2 PRMT1 PRMT2 PRNP PROS1 PROSER3 PRPF8 PRPS1 PSAP PSMA7 PSMB2 PSMB3 PSMB4 PSMB6 PSMC5 PSMD11 PSMD2 PSMD8 PSME1 PSME3 PSME3IP1 PSMF1 PSTPIP2 PTCH2 PTDSS1 PTGES PTMS PTOV1 PTPA PTPRA PTPRS PUDP PYCARD PYGB PYGO2 QPCTL QRICH1 RAB25 RAB34 RAB3D RAB3GAP2 RAB7A RABAC1 RACK1 RAD1 RAD51D RAF1 RALB RANBP3L RAPH1 RASGRF2 RB1 RBBP5 RBFA RBFOX2 RBM4 RBM41 RBSN RC3H1 RCC2 RCOR1 RDH16 REEP4 RELA RETREG3 RETSAT RFC1 RFT1 RGN RGP1 RHBDD2 RHOC RHOD RNASEH2C RNASEK RNF10 RNF121 RNF181 RNF220 RNF34 RNF4 RNF5 RNF7 RNH1 RNPEP RPA3 RPA4 RPGR RPL13A RPL15 RPL18 RPL18A RPL27 RPL28 RPL29 RPL3 RPL41 RPL8 RPLP1 RPN1 RPN2 RPP38 RPS11 RPS14 RPS15 RPS16 RPS18 RPS2 RPS20 RPS27 RPS3 RPS5 RPS8 RPS9 RPSA RPUSD4 RRAGC RRBP1 RSPRY1 RTCB RTN3 RUNX3 RUVBL2 RXRA S100A14 S100A16 S100A9 SACK1H SAE1 SAMM50 SART1 SART3 SATB1 SCAMP2 SCMH1 SCNM1 SDC1 SDC4 SDCBP SDF4 SEC22B SEC23B SEC24C SEC31A SEC61A1 SEL1L SELENOI SEMA4B SEMA6A SEMA6B SERF2 SERINC2 SERPINB6 SERPINB8 SERPINH1 SERTAD3 SESN1 SF3B2 SF3B3 SF3B5 SFN SH3BGRL3 SHISA5 SHLD1 SHMT2 SIAE SIDT2 SIGMAR1 SIK3 SIN3A SIRPA SLC17A2 SLC22A4 SLC22A5 SLC24A2 SLC25A20 SLC25A39 SLC25A44 SLC25A6 SLC26A2 SLC2A1 SLC30A9 SLC31A1 SLC35H1 SLC36A1 SLC37A3 SLC39A13 SLC3A2 SLC4A9 SLC50A1 SLC67A2 SLC6A6 SLC6A9 SLC7A5 SLCO1A2 SLF1 SLFN12 SLFN5 SLFNL1 SMAD4 SMARCB1 SMARCD2 SMDT1 SMIM12 SMIM15 SMIM21 SMU1 SMURF1 SNAPIN SND1 SNF8 SNRNP200 SNU13 SNX1 SNX12 SNX17 SORD SOX1 SOX2 SPATA1 SPG21 SPG7 SPIC SPINK2 SPINT1 SPINT2 SPMIP8 SPON1 SPR SPRTN SPRYD4 SQSTM1 SRA1 SRF SRM SRPRA SRSF11 SRSF4 SSR2 SSR4 ST3GAL5 STAMBP STAP2 STARD10 STARD4 STARD5 STARD7 STAT1 STAT3 STAT6 STK11 STK16 STK35 STOX1 STRBP STUB1 STX4 STYXL1 SUCLG2 SUGP2 SUMF2 SUN1 SUPT4H1 SURF4 SYNJ2BP TACO1 TAF8 TAF9B TAGLN2 TALDO1 TANC1 TAPBP TBC1D20 TBC1D22A TBC1D5 TBC1D9B TBP TCEAL9 TCEANC2 TDRD1 TDRD6 TDRKH TECR TENT4A TENT5B TERB1 TERF2 TESK1 TESK2 TEX2 TEX28 TFCP2 TFIP11 TGFBRAP1 THAP10 THNSL2 THOC5 TIMCC TIMM10 TIMM13 TIMM50 TIMP1 TIMP4 TLCD1 TLN1 TM9SF1 TM9SF4 TMBIM1 TMBIM6 TMED10 TMEM120B TMEM138 TMEM147 TMEM165 TMEM179B TMEM184B TMEM208 TMEM218 TMEM223 TMEM229A TMEM42 TMEM54 TMEM63B TMEM65 TMSB10 TMTC1 TMUB2 TNFRSF25 TNIP1 TNNI2 TNPO2 TNRC6B TOB1 TOP1MT TOPORS TP53 TP53I3 TP73 TPD52L2 TPP1 TPRG1L TRAF3 TRAFD1 TRAM1 TRAP1 TRAPPC12 TRAPPC3 TRAPPC4 TRIM16 TRIM23 TRIM29 TRIM5 TRIP10 TRIP13 TRIP6 TRMT10B TRPV1 TRPV2 TSG101 TSPAN14 TSPAN5 TSR2 TSSK1B TST TTC9B TUBA4A TUBB TUBB2A TUBG1 TUFM TXLNA TXNIP TYSND1 UBA1 UBAP1 UBAP2L UBE2J1 UBE2L3 UBE2Z UBE4B UBR4 UBTF UBXN1 UCMA UNC13B UPF3B UQCR11 UQCRC2 USP22 USP30 USP32 USP44 VAMP8 VAPB VASP VCL VCP VCPIP1 VHL VMP1 VPS11 VPS18 VPS33A VPS35L VPS37B VPS52 VRK3 VSIG10L VWA3B WASHC1 WBP1 WDR1 WDR11 WDR44 WDR5 WDR55 WDR6 WDR77 WDR82 WDR83OS XAGE2 XPNPEP1 XPNPEP3 XPO5 XPO6 XRCC1 XRCC4 YARS1 YBX3 YIF1A YIPF7 YPEL2 YWHAG ZBTB39 ZC3H3 ZDHHC4 ZDHHC5 ZDHHC7 ZDHHC9 ZER1 ZHX2 ZIC5 ZNF142 ZNF182 ZNF3 ZNF300 ZNF345 ZNF35 ZNF382 ZNF432 ZNF433 ZNF496 ZNF512 ZNF513 ZNF551 ZNF57 ZNF585A ZNF594 ZNF597 ZNF699 ZNF713 ZNF768 ZNF776 ZNF90 ZNHIT1 ZSCAN12 ZSWIM2 ZSWIM8
